Paper: PMC12126113
Gene lists read by software from the paper's tables and supplementary files (Rummagene). Names were converted to human gene symbols, whatever the organism studied; row order is not kept.

Column: ccid-18-1281.nxml-Table_1-Gene
Genes (9): ALDH2, GZMB, GCA, ULK3, IRF3, FCRL3, ERBB3, RNASET2, ASIP

Column: ccid-18-1281.nxml-Table_1-Protein
Genes (6): IRF3, ERBB3, RNASET2, GCA, ALDH2, ULK3
